Source: Rummagene, which extracts columns of genes from supplementary tables. Genes are given as human symbols even where the study used another organism, and not in the table's order.

Genes (1316): SLC2A11, TEC, POSTN, SCARB1, CTSD, PLCG2, FOXA1, SMAP2, PTPN6, OAS3, TRIM10, IRAK1, PYCARD, CASP9, P2RY14, PRKCQ, MEF2C, IRAK1BP1, IL15, SIGLEC5, PIAS1, LRRK2, SIRPA, S100A10, NFKBIA, MAP2K6, CAPRIN1, AKT1, SPP1, MUL1, MFF, DUSP4, BRK1, CD80, TRIM14, IL17RE, LPP, PURA, LGALS4, SIGLEC9, ARPC5, SUGT1, ITGB1, MR1, E2F6, SHC1, GSK3B, IGF1, DEFB1, TRIM42, CD180, FBXO9, PMAIP1, IRF5, NKIRAS2, LILRA5, HMGB2, TRIM37, HLA-C, RIPK2, CASP12, CTLA4, TRIM47, PQBP1, TRIM26, CMA1, IL23A, ITGB3, RIPK1, IRF9, SRPK1, MYO10, CEBPB, IFNA10, C8G, IFNA1, SMAD3, CLEC1B, PDPK1, ATG9A, FGF3, TRIB3, PPP3CA, STAT1, IL22RA2, LST1, MOV10, IL1B, PHLPP1, WASF2, TNIP3, CXCR4, PDE1C, COX5B, FOXA2, DOCK1, ITGB5, MYC, CDKN1B, SMARCE1, SPON2, NOS2, TNFRSF9, MAP2K1, TNFRSF1A, SCAF11, MEF2A, CEACAM8, ELF4, ACAP1, NRG1, ISG15, UBQLN1, ADAR, STAT5B, GRN, TREM1, TLR6, CD46, SFTPA1, TYROBP, GPSM1, SMAD7, AGFG1, SAMHD1, SIGLEC10, BTN3A3, NRG4, PPP1CC, GAS6, MAFB, LZTS1, S100A12, TNK1, TRAFD1, PRKACA, SMARCA4, SWAP70, GSTP1, NLRP6, GP2, PDCD1, CXCL8, UBA7, CD40, PLD2, C1RL, F12, CD53, MFN1, HMGN2, DHX9, SLAMF6, TIPE2, TRIM56, UBE2N, CLU, ITCH, IL27, PLG, IFNG, RACK1, TLR8, JAK1, KIR3DL2, DDIT3, BST2, TRIM32, TTC6, ELAVL1, SLC25A46, MS4A2, CISH, RICTOR, CXCL9, CASP1, C8A, DDX3X, ASCC3, NFATC2, SERPINE1, NLRP8, POLR1D, POLR3E, TREML2, NOD1, CTSS, BCL2L1, FCGR2A, PTPN11, RPS6KA2, LRRFIP2, FGFR4, PROS1, FZD1, CSF2RB, NRAS, TUFM, RPS19, IFIT5, IL32, PIAS2, UBE2D2, PML, CORO2A, SELE, SDHAF4, VPS45, ARG1, DYNC2I2, IL9R, PDGFA, ANXA2, SIAH1, FGF16, SLAMF7, TRIM65, TRAF3, RPS27A, MERTK, DDX21, IL3RA, RAD23A, TRIM62, NLRP5, PRTN3, CGAS, PIAS3, PELI3, HBEGF, AKAP10, NLRC5, STING1, BCL2, EGFR, C1QB, KPNA1, ACHE, MAPK3, EFTUD2, ITGAV, POLR1C, MAPK1, IFIT2, TRIM24, CR2, SIKE1, HSP90AA1, TRAF5, PLXNA4, ARHGEF2, SIVA1, PLA2G4A, GATA3, CD63, MAPK14, CSF1R, GRK2, MARCO, HIF1AN, DHX36, MAPK9, HDAC2, HRH4, TIFA, HNRNPL, CSF1, LRRFIP1, AGO1, FGR, MRE11, ELF1, DUSP10, IL31, KLK1, DTX4, PGLYRP4, LILRA4, ICAM1, CCL17, DHX33, STUB1, NFIL3, IL4, TSC2, NUP214, CEBPA, JAK2, PLA2G2A, AIM2, CASP4, AAMP, FGF17, TBK1, CFB, LTBR, APOBEC3G, TANK, KIT, HAVCR2, VEGFC, PRKAR1A, TPP2, VDR, IL17F, GSDMA, FGFR3, NFAT5, ADAD1, APOBEC3B, ERN1, FREM1, CLEC4E, CCNT1, CHID1, PDE1A, TRIM13, TECPR1, IRF6, RNF31, TNRC6B, POLR3D, B2M, S100A8, PRKAR2B, CD300LB, KCNJ8, C1QBP, PRKRA, AMFR, PRKD1, IRGM, NFATC4, IKBKB, CDK6, PRKN, AXL, IP6K1, TGFB1, TRIM66, PRKX, SOCS2, DEFA5, CD8A, NXN, RGMB, CRKL, MYD88, ATF1, PTPN2, CLEC10A, ERBIN, MAPK11, RPS6KB2, KHSRP, XRCC5, IRF8, CEACAM1, IFNA7, TNRC6C, TRADD, RASGRP1, TNIP1, POLR3K, TNFRSF18, DUOX2, ITPR1, POLR3B, RAC1, ARHGAP15, LILRA2, ORMDL3, TRAIP, STAT4, CARD16, CD274, PRKAR1B, PPP3R1, SCAMP5, PELI2, RCOR1, CXCL11, CASP6, FLI1, PIK3CB, PRKCSH, USP4, ZBTB16, IFNAR2, RAB11A, NR4A3, FGF8, GAB2, LY86, AICDA, DEFB127, PRKCD, S100A7, ULK1, IFI16, FOXO4, E2F1, PPIA, PGLYRP2, CDKN2A, VENTX, SMAD6, OTULIN, PRKDC, FBXW5, COPS8, CD209, GRAP2, XBP1, ACTR3, MIF, WDR62, FGF23, YWHAE, DUSP6, REL, SIGLEC11, PADI4, GSK3A, IL12B, CFP, IRF1, BTN3A2, PRKAR2A, FCN3, OTUB1, FOXO1, BPI, ACTR2, NFE2L2, IL34, GATA6, IL10, UBE2V2, EGF, ATG16L1, IL1R2, SRC, CR1, MYH9, NLRP2, CBL, C6, HSP90AB1, CCR4, SEBOX, POLR3C, SOCS3, LAT2, ACTB, MTA1, RFTN1, VAV3, ELMO1, ADCY4, TNRC6A, CCR6, MAP3K8, IFIT1, ATG5, PRKCG, POLR2H, CXCL10, USP7, PGLYRP3, GJA1, XRCC6, RNF41, SFTPA2, PPARG, PDGFRB, TREM2, CALCA, CREBBP, FGF9, SARM1, IL1A, IL37, FCN1, RETNLB, TRIM55, IL2RB, CLTC, SIRT1, SOS1, SHARPIN, NLRP10, SSC5D, LILRB3, PAK1, MICA, HRG, AP3B1, LPCAT2, GNB2, FSTL1, ITPR3, IFNE, RELB, NCK1, CD59, NR4A1, IFNGR2, TRIM67, UBE2D1, CAV1, PTCH1, SCGB3A2, UCHL1, TP53, HOXA9, MRGPRX2, F2R, CTSK, MX2, THBS1, ATF3, TRAF1, FCN2, SAA1, DICER1, MAP3K1, CHUK, TRIM28, TNFAIP3, LCN2, TRIM9, TLR9, CYLD, RUBCN, ZC3HAV1, KL, CD247, C8B, ZBP1, BTC, PKN1, CAMP, HMGB3, EDN1, DUOX1, TYRO3, NOXA1, FOXO3, PALM3, MBL2, CAPZA2, PTK2, PTGES, ADAM33, PSTPIP1, SYP, TKFC, TLR3, THRB, PPP4C, RXRA, CYFIP2, CD27, FGF20, TRIM71, CYBB, C1QA, CTSG, NOTCH1, MKNK1, KLRK1, POLR3H, RAG1, HSPD1, NRIP1, FGF4, PTGES2, NFATC3, FADD, YY1, TRIM49, PELI1, MAPK7, IL17C, CRCP, MAP2K4, MAPKAPK3, EREG, RIGI, ADCY1, BIRC5, IL33R, F2RL2, ADIPOQ, KLRC2, HMGB1, LGALS2, SOCS5, F2RL1, GATA4, MLST8, ATRIP, MASP1, DOK3, SRPK2, PANX1, MFN2, SERPING1, CLEC6A, NAIP, PTMA, ELP2, FCER1G, POLR2K, AZI2, LCP2, MMP7, ITGAM, IFNK, KAT2B, AKNA, RPS6KA5, PARD3, DEFA1, C3, VAV1, MYH2, UBA52, MEFV, DAB2IP, SDC4, GPR33, F11, IL9, IFIH1, IL18, NRG2, ING4, TRIM58, POLR3A, TNFRSF1B, CLEC9A, CRK, HRAS, TAX1BP1, AIMP1, KLB, APOL1, ABI1, POLR2L, AIP, PIN1, NFKBIB, SKP2, ACTG1, NLRP11, G3BP1, BCL10, C5, DUSP16, FRS2, PHLPP2, MID1, SOCS6, SIGLEC14, NLRP3, IL36R, IFNA17, ELOC, APCS, NLRP14, GLRX, EGR1, DEFB103A, NCKIPSD, VEGFA, DDX60, MTOR, TOLLIP, IRAK3, CCL2, ELANE, RPL19, NCKAP1L, TRIM45, IL1R1, PTAFR, FGF2, TXNIP, DR1, KLRD1, TCF4, TRIM25, NCKAP1, TRIM7, CD200, LAIR1, UBE2V1, PLSCR1, ILF3, FPR1, STAT2, STAT6, DLK1, IMPDH2, AKIRIN2, RB1, PIK3AP1, CALCOCO2, BMX, FCER1A, FANCC, HSF1, TNFSF10, ARPC4, UNC93B1, C1S, HIF1A, IFIT3, FGFR1, WNT9B, BAD, NEU1, LGALS1, CNOT4, RPS6KA4, AGO4, TNFRSF12A, CORO1A, PTK2B, CDKN1A, ZMYND11, TPST1, PCBP2, ADCY5, MUC1, PLTP, AHR, HAMP, ARPC2, OAS1, SLAMF8, DEFA4, IFNA6, C1QTNF3, MAVS, SOCS1, FLT4, SIGIRR, COPS5, CAMKK2, RNF135, IRF2, USP17L11, FPR2, MASP2, ADCY8, C4BPB, IL18R1, BDKRB2, OAS2, FGF18, CTNNB1, ERBB3, MAP1LC3C, CDK9, IFNGR1, TPT1, IFNA8, ELK1, ADAM10, CASP10, TRPM2, CD86, SLAMF9, RNF5, OTUD5, RGS2, FGF6, TREML1, POLR3G, KRAS, F2RL3, MYO1C, ADCY3, WIPF3, TRIM38, RASGEF1B, IFNA2, APOBEC3F, WIPF1, TICAM2, CDK1, PRKACG, JUN, HLA-DQB1, PSMA7, TRIM50, PLCL1, TNF, ABCG1, STIM1, SIRPB1, PTX3, LAT, PIK3R2, BID, ABCA1, AVP, PIK3CA, TRAT1, CEBPD, IL21, PKLR, GLI1, BRS3, NOX1, PACSIN1, POLR2F, OPTN, P2RX7, CREB1, RAC2, ADCY9, PIAS4, SFTPD, EPOR, PRKACB, PDCD1LG2, ARPC1A, STAT3, DUSP3, CD5L, POLR3F, LGR4, PAK2, CXCR1, PTGS2, RNF125, CTSB, CD22, IL13RA1, C2, IL4R, LBP, PLAUR, TRIM61, MAP2K7, PIK3CD, GZMM, S100A9, AKT1S1, SCARF1, FFAR2, NR3C1, BCL3, IGLL5, CHGA, TP73, IRAK2, IFNA4, YWHAB, IRS1, CCR7, FGF22, CD37, CTSH, SIGLEC8, CLEC4C, DEFB4B, CALM3, ADCY6, VLDLR, CFD, IL33, CAMK4, DNM1L, CTCF, IRF4, OTUB2, IRS2, CD4, LGALS9, TRIM36, ELMO2, EHMT2, MALT1, AIRE, ZFPM2, PTPRC, TRIM11, TREX1, FGF7, ELMOD2, RAD21, TLR1, NKIRAS1, TNFSF9, CXCR2, NTN1, BPIFA1, PLEC, TRIM6, FGF10, IRF3, ATF4, IL25, TLR2, NOX4, CD3G, LTB4R, PTEN, ZC3H12A, EPS8, UBE2W, MAP2K2, CFL1, MAP3K4, WIPF2, SENP2, EP300, JCHAIN, BTN3A1, RAF1, ADARB1, SCN5A, DEFB118, VASP, PDE1B, NDUFA13, SIGLEC15, CLEC4A, KCNIP4, NAMPT, SPINK5, ZBTB1, CYTIP, GAB1, TICAM1, ANXA4, C4BPA, YES1, DEFA3, PDGFB, APOBEC3C, MAP2K3, AQP3, TBKBP1, UBC, MAP3K12, DCD, SNCA, CNOT8, AGR2, SLX4, SYK, SERPINB9, TYK2, DHCR24, FCGR3A, IFNA14, HCK, CFLAR, RCAN1, TXN, HSPBP1, CXCL14, MAP3K7, GSDMB, FGF1, GRB2, PIK3C3, AHSG, ARF6, DUSP1, VAV2, MAP4K2, SIRT2, ADRB2, APOBEC3A, IPO7, TRIM5, FYN, RPS6KA3, TRIM22, UBE2L6, SREBF2, CLEC4D, BAIAP2, ABL1, PLA2G6, TRIM27, SMAD4, NCF1, HERC5, IL2, APOBEC3D, IL19, NFKBIZ, CD19, ITPR2, CD300A, NUP153, WNT2B, APP, NRROS, NUMBL, CD1D, STAP2, STAT5A, INSIG1, PRKCE, GPER1, CTNNAL1, NLRP1, PPARGC1B, CD14, CARD11, NFKBIE, MS4A8, SNX27, LEP, PPP2R5D, RNASE3, APOBEC3H, IL12A, KITLG, FGF5, NLRP9, CALM1, TRIM35, SIGLEC1, TAB1, INPP5D, LCK, MX1, IL6, DMBT1, AGO3, TRIM31, EIF4E, S100B, TAB3, EGLN2, IL22, WNT3A, C5AR2, HDAC11, CD300E, CARD6, IFNA13, PPP1CA, NLRP12, IFNL1, TSC22D3, CAPZA1, ETS1, DEFA1B, MAP3K3, ARRB2, ADCY7, ERBB4, TRIM63, VNN1, NLRP13, NLRP4, MSRB1, TRIM60, ADCY2, APOA1, TRPV2, DDX41, CFH, IKBKG, CSK, RSAD2, RARRES2, PYDC1, COLEC12, BECN1, TLR7, HMOX1, ANXA1, CFTR, PDGFRA, EDIL3, IFNA16, IFITM2, CXCR3, HLA-B, WFDC12, JAM3, TPSB2, SQSTM1, PDE12, POLR2E, ANGPT1, MMP9, IFNA21, CRP, TRIM15, LGALS8, CACTIN, ERBB2, C5AR1, EIF2AK2, SELENOK, SH2D1A, IL1RAP, GBP2, CYBA, DDOST, NFKB1, POLR3GL, TLR5, SPHK1, USP2, C9, IFNW1, SLAMF1, TSC1, MAPKAP1, GNAI3, RUNX3, ELOB, PLPP4, PRSS3, NCR2, ART1, UBD, CD36, CLEC7A, PCBP1, RHBDF2, MST1R, MAP3K5, IGF1R, NOD2, JAK3, C7, FGF19, PGLYRP1, PIK3R4, HDAC1, CDC42, ERAP1, CLEC5A, APOH, OLFM4, RIPK3, NLRP7, ITGA3, IRF7, FOS, LY9, SMARCA2, SLC22A3, NLRC4, FXR1, ZFPM1, CD55, HACE1, PPP3CB, TOMM70, IFNB1, RELA, GOPC, ITGB2, ATF2, AGO2, MDM2, BCAR1, CCDC88A, PLCG1, GNAI2, TAB2, CD28, CCR2, TLR4, CD300LF, BCL2A1, IL1RAPL1, NLRX1, C1R, THEM4, KDM1A, ANO6, FGFR2, PIK3R1, NR1H3, DEFA6, IFNA5, AGER, TRIM23, LGMN, SNAP23, MID2, CXCL2, TNFSF11, BPIFB3, SPI1, IL17A, IL6ST, UBE2D3, IFNAR1, MMP8, SIAH2, IL2RG, ISG20, UCP2, DDX1, IKBKE, CXCL12, C4B, IRF2BP1, MAPK8, MAPKAPK2, GSTM1, LIMK1, SREBF1, RPS6KA1, CCL1, NFATC1, RANBP9, CEBPE, ATG12, TIRAP, IFITM3, PRKCA, TMED7, CCNA2, IDO1, SIGLEC6, RNASEL, HSP90B1, REST, WASL, BIRC3, ACAA1, SIGLEC7, IFNL3, BGN, IL13, FCGR1A, PTGER4, XDH, TRIM21, TLR10, BIRC2, MAP3K14, UNC5CL, PROCR, CALM2, CLEC4M, SEMA3A, GRK5, IFI27, WAS, LYN, TRAF2, LGALS3, RUSC1, TRAF6, CRISP3, HSPA14, UBB, TRIM8, IFITM1, ITK, BTK, DEFB4A, CARD9, CNPY3, LY96, TP63, PPARGC1A, MSR1, NLRC3, ECSIT, CCL5, RNASE7, C1QC, DHX58, CASP7, NCF2, SLC15A4, IFRD1, IFI6, CTSL, CFI, CASP8, ANKRD17, XIAP, KLRG1, IFNL2, CCR3, TRIB2, DCN, DEFB103B, PIK3CG, NR1H4, ARPC3, RBCK1, HSPA1A, IRAK4, MAPK10, ACE2, PRMT1, ITGAX, PLK1, CAMK2A, DUSP7, C4A, NFKB2, RORA
Column: acmi-7-01055-s001.xlsx-SuppTable1-Unnamed_1

Paper: PMC12540031
